Paper: PMC10987549 (part 12 of 13)
Gene lists read by software from the paper's tables and supplementary files (Rummagene). Names were converted to human gene symbols, whatever the organism studied; row order is not kept.

Column: 41467_2024_46540_MOESM8_ESM.xlsx-SMC1-gene; 41467_2024_46540_MOESM8_ESM.xlsx-SMC1-gene_1
Genes (182): PPP1R14A PRELP FKBP8 EEF1B2 CAVIN3 GEM IGFBP5 CD81 TINAGL1 SYNPO HTRA1 COL18A1 COL1A1 SQSTM1 CABIN1 SYNM ID2 SUSD5 COL3A1 LGALS1 ITIH5 BCAM OLFML2A LIMS2 JAG1 FLNA HSPA1B SLIT3 CLU PHLDA1 PLAC9 ACTA2 GLDN CYB5R3 CCDC3 MRPS6 CPM CRIP1 IL32 NRIP2 RERGL SERPINI1 POSTN DUSP1 LAMA5 MOB2 CD74 IGFBP7 RRAD CRIP2 HCFC1R1 PRSS23 RCAN2 PRKAR2B HSPA8 DNAJB1 PGAM2 TGFB1I1 RAC1 ITGA8 PALLD PNPLA2 HSPG2 KLF2 EGR1 EGFL6 EFHD1 SPARCL1 NBEAL1 COL12A1 TRIM47 CPE HLA-DRA NRN1 COX7A1 MFAP4 GSN CCN2 EIF5A SDC2 PHLDA2 ATP5IF1 MAP3K7CL ELN DEPP1 CD59 MCAM ADIRF COL6A2 MYH11 HSPA1A FOXS1 ADCY3 NET1 HLA-C LTBP1 HSP90AB1 SUSD2 CALML5 SMTN RAB31 OR51E1 MUSTN1 MYL9 LRP10 CD151 RAMP1 SORBS3 YWHAH SPRR1B MYO1C ENTPD3 BGN NEXN DSTN AEBP1 PCSK1N CRTAP SOD3 TNS1 CALML3 HYI TAGLN ODC1 FN1 NDFIP1 PDLIM7 LAMB2 C1QTNF2 SNCG CCND1 FHL1 MFGE8 ILK ISLR SGCA SERPINF1 ARHGAP29 SLC2A3 TGM2 CTSF PTMS MGP S100A4 MICAL2 ZNG1A COL14A1 PDLIM1 CKB SBSN NOTCH3 TBX2 LRRFIP1 CAVIN1 COL6A1 GAS6 SOCS3 INAFM1 LMOD1 VIM EHD2 RBPMS ITGA7 SEPTIN4 EIF4A2 HES4 DBNDD2 FXYD1 PCBP2 C1QTNF1 NFKBIA PPP1R12B CHCHD10 APOE CSRP2 GNAS RRAGA YWHAZ SORT1 CXXC5 NEURL1B FBXO32

Column: 41467_2024_46540_MOESM8_ESM.xlsx-SMC2-gene; 41467_2024_46540_MOESM8_ESM.xlsx-SMC2-gene_1
Genes (72): POSTN RSPO4 MUSTN1 PRSS23 TPM2 ACTA2 CCND1 COL14A1 FAU SLC8A1 IFITM2 CYFIP2 CYB5R3 CCL8 COL6A2 BEX3 DSG1 HSPA1A LGALS1 IFITM3 SPARCL1 CCDC3 C12orf57 CYSLTR2 MYH11 PPP1R14A SERF2 CD59 CD44 HSP90AB1 APOE HLA-B ECEL1 ATP5IF1 CA4 ANXA2 HSP90B1 CCL19 COL18A1 DSTN HSPB6 TM4SF1 ADRA2A GPM6B GSN STEAP4 MYL9 CRIP1 CTSH GSTM1 PTMA TGFBI COL6A1 C1QTNF1 TPM1 ADIRF PCSK1N HSPB2 IGFBP6 HSPA1B PLAC9 ADAM33 SOD2 CAVIN3 CCL21 CCL26 MZT2B CD63 FN1 HCFC1R1 CST3 SUSD2

Column: 41467_2024_46540_MOESM8_ESM.xlsx-LEC-gene; 41467_2024_46540_MOESM8_ESM.xlsx-LEC-gene_1
Genes (165): SELENOW MYL9 SOX18 DUSP1 STK25 MARCKSL1 ADIRF LAMB2 DKK3 CSTA CARHSP1 CYB5R3 HLA-DPA1 SNCG TGFBR2 RELN MZT2A FXYD6 TBX1 RAC1 SRPX WARS1 TIMP1 SBSN TRIR VPS35L CTSZ CHST12 GNAI2 HES4 COL18A1 PIM3 CD74 DBNDD2 REX1BD STAB2 CCL14 FABP5 STAB1 ART4 COTL1 H1-4 OAF PNPLA2 NTAN1 HSP90AB1 TMSB10 PTMS JUND KLF2 YWHAZ IGFBP4 SNX3 FN1 CAPG RAB31 LAMP1 SERPINB5 S100A6 MTCH1 ACTB NUCLEOLIN CCDC80 ACVRL1 PLPP1 PGM5 LOC102724594 WSB1 GRN HYI BACE2 SELENON EPHX1 TXNDC5 LGALS1 MAN1A1 VWF GNAS CDC42EP5 EFEMP1 TPGS1 COL6A2 CEBPD ELAVL1 CISD1 TFF3 RNF187 TIMP2 NXN PTOV1 GNB2 CAPNS1 CD81 RHOC TUBB CTSF ZFP36L2 FKBP8 CRIP2 MYL6 HLA-DRA MAFF MZT2B TMSB4X CRTAC1 GAS6 KLF4 KANK3 PCBD1 LMNA NUDT4 SPSB3 ANXA2 BTG1 PLEC ITGB4 NDUFS7 HMGB1 CHCHD10 NFATC1 HYAL2 IGFBP7 CLTB C1R VAMP5 PALM SOCS3 MEGF6 YWHAH GUK1 S100A10 NICOL1 CDIPT PARD6G SERPING1 LRRC15 TMEM219 LAPTM5 NHERF2 CD59 PRELP FAAP20 MPP7 LMO2 HSPG2 CYBA CXCL2 TGFB1 ABCG1 CD151 BCL7C CALML5 GGT5 MYOF MGP TIMP3 CCN1 CST3 SCNN1B TNXB PHPT1 CAVIN3 LRP5 PPP1R2 MALL

Column: 41467_2024_46540_MOESM8_ESM.xlsx-BEC1-gene; 41467_2024_46540_MOESM8_ESM.xlsx-BEC1-gene_1
Genes (158): TGFBR2 COL6A1 CCL15 SERPINB5 VWF CCDC85B DUSP1 TUBB BACE2 SOCS3 SOX18 RHOB HLA-DRB1 FKBP8 GSN NR2F2 KLF4 MCTP1 HSPD1 NHERF2 HLA-DQB1 CLDN5 CALML5 NCOA7 IFITM1 HLA-DRA SNX3 CAVIN3 IGFBP2 ADIRF YBX3 HLA-DPB1 EFNB2 TINAGL1 IL6ST MYL9 LAMA5 MGP APOLD1 GADD45B AQP1 RBPMS C2CD4B PTMS NDUFS5 FAM167B TRIR ORAI1 CRHBP HSP90B1 PLXND1 HSPA1B STC1 HSPA8 GNB2 CRIP2 GNAI2 RCAN1 CRTAC1 NOP53 REX1BD NDRG1 SEPTIN7 HLA-DRB5 CD81 VAMP5 RAMP3 SLAMF1 FABP5 CLU HSPG2 ADAMTS9 GIMAP7 CTSC ASS1 SBSN IFI27 RHOU BRI3 TMSB4X NPDC1 YWHAH FKBP1A PDIA3 TNFRSF6B RBM25 CH25H NUAK1 ERAP2 YWHAZ FBLN2 RASIP1 TMTC1 DDX5 CAST TLE5 PLEC FUS ATP5F1D DAPK1 CCDC3 CTNNAL1 ANXA1 NUCLEOLIN ARGLU1 EIF5A BAX CCDC80 RASA4B IGFBP7 RESF1 MMP28 FLT1 ICAM4 GGT5 STUB1 HEG1 GNAS HYAL2 EBPL SERF2 TIMP2 EGR1 TFPI EDN1 SOX17 SPARCL1 HTRA1 BTG1 KLF2 CAPNS1 MARCKSL1 GAS6 IFITM2 KCTD12 HSPA1A CALML3 HNRNPA2B1 GUK1 ITGB4 FSTL1 CEBPD PDK4 GFOD1 TIMP3 TCIM FAM107A RAC1 JUND HSP90AB1 CETP DUSP23 CYB5R3 CALR HNRNPA3 DNASE1L3 CST3 FOS

Column: 41467_2024_46540_MOESM8_ESM.xlsx-BEC2-gene; 41467_2024_46540_MOESM8_ESM.xlsx-BEC2-gene_1
Genes (77): FKBP1A NPDC1 GIMAP7 GJA4 ZFP36L1 GLUL SERF2 CD200 LTC4S HNRNPA2B1 HEG1 EPAS1 JUN PPP1R14A FBLN5 SPARCL1 RGS16 DEPP1 FOS LGALS3 ATP13A3 CD93 RBM25 IFI27 KLF6 CTSH SYNPO CD81 HNRNPA3 EEF1B2 FN1 CD74 LTBP4 GSN HSP90AB1 HSPA8 HSPG2 S100A4 HES4 ENG RAC1 CLDN5 ITGA9 GNAS SOX18 YWHAH HSPA1A GJA5 PTMS HMGB1 IFITM1 SBSN VWF HLA-DRB5 TMSB4X ACTB CCDC3 SEPTIN7 RHOB CRIP2 MYL9 CCDC85B PMP22 FBLN2 JAG2 TIMP3 HSPA2 HSPA1B MGP MCTP1 ATP2B1 KCTD12 HLA-DPA1 STOM TLE5 HLA-DRA IGFBP3

Column: 41467_2024_46540_MOESM8_ESM.xlsx-BEC3-gene; 41467_2024_46540_MOESM8_ESM.xlsx-BEC3-gene_1
Genes (52): ROBO4 CCL14 PODXL EXOC3L1 SPARCL1 HTRA1 TRAPPC5 CSTB FOS ICAM2 NQO1 BAX FSTL1 LMCD1 MCTP1 APCDD1 GSN RAC1 IFI27 COL4A2 ITIH5 ACKR1 TIMP3 MYL9 IL32 TMSB4X PLAU RAB31 HSPA1B SPARC HLA-DRB5 UQCR11 CD81 GNAS IGFBP7 MCAM COL4A1 HSP90AB1 CETP VWA1 LGALS1 GMFG PFN1 RCAN1 SERF2 MARCKSL1 HSPG2 HSPA2 MLEC HSPA8 NDUFS5 ZFP36L1

Column: 41467_2024_46540_MOESM8_ESM.xlsx-P-gene; 41467_2024_46540_MOESM8_ESM.xlsx-P-gene_1
Genes (7): NDUFS5 HLA-DRB5 CHCHD10 ATP5IF1 CCL26 MYL9 PLAC9

Column: 41467_2024_46540_MOESM8_ESM.xlsx-FB1-gene; 41467_2024_46540_MOESM8_ESM.xlsx-FB1-gene_1
Genes (277): CANX PLXDC1 TAGLN2 PROCR APP ADAMTS5 LRRC32 GADD45B SPARC COL6A6 CCN5 MOXD1 STAT3 SNX9 LOXL1 TUBB2A TUBB4B TUBA4A RABAC1 EGFR SVEP1 FOS CALML3 HLA-DRA FSTL1 MAFF EIF4A1 DDX21 TGFBR3 TMEM35B CCT6A RARRES2 MEDAG FBLN1 PTMA GAS6 PCOLCE SBSN PDE4D FHL1 APOD LTBP3 MT1X TGFBR2 AXL PRSS23 NAV1 NPM1 LGALS1 SIPA1L2 HSP90AB1 MFGE8 PKDCC CSTA BGN ID3 CD81 RHOBTB3 VCAN HSPA8 GSTM1 CD68 ZNF503 MXRA5 MYH9 S100A16 PROS1 LOX TPM3 S100A13 FN1 C1QTNF1 EEF2 CILP SQSTM1 HNRNPA3 SELENOP RAC1 PCOLCE2 BHLHE40 S100A4 ANGPTL1 IFNGR2 RHOQ CD74 SRSF2 TUBB EIF4G1 C3 CYBA DKK3 CAVIN3 SPRY1 MYLIP FGFR1 CELF2 HLA-DPA1 ELANE HNRNPA2B1 NFATC4 IFI27 TUBA1A CDIPT MT1A HSPA1B IGFBP7 SPON2 ZFP36L2 CEBPD OSR2 ZFP36 SLPI LTBP4 TCF4 CST3 COMP COL6A1 HLA-C ANXA1 ITIH5 DNAJB1 EIF5A NME3 MATN4 BTG1 COL6A2 SH3BP5 AQP1 ISLR TPM1 CTSB ANPEP TNC IL32 CD59 CPZ HSPA5 IFITM2 PLEKHH2 C15orf61 FGF7 HTRA3 ADAM33 YWHAE SGCA SOD3 IGFBP4 DPT OSR1 ADIRF GOLIM4 SERBP1 RNASE4 PIK3R1 ZBTB16 MGP STMN2 IGF1 GNAI1 GPNMB SLC2A3 SRPX CES1 SFRP1 PSAP F13A1 THY1 CALML5 SLIT3 POSTN PRELP ELN NOVA1 SYNE2 GALNT15 ITGB5 PDIA3 ERAP2 CMTM3 UBC HNRNPA1 LTBP2 AHNAK TUBA1C TSPAN4 ARID5B TRIM29 DPP7 UCHL1 XRCC5 COL15A1 HAS1 GSN PDLIM2 ACTB ATF3 PLPP1 FXYD1 HTRA1 DCLK1 EFEMP1 SPRR1B GLUD1 IGFBP6 CXCL14 PLAC9 SERPINE2 CFD GPC3 COL1A1 FXYD3 TMEM176B MRPS6 SERPINB5 ACTG1 CRLF1 GAS1 DDX5 NUCLEOLIN KLF2 ACVRL1 HSPB6 CYP4B1 MFAP5 CEBPB TUBA1B ACTR3 CKB EZR HSPB2 SCARA5 POLD4 C1R TIMP3 APOE CADM3 METRNL ATP5F1D SLC25A5 YWHAG HSPA1A CHCHD10 NENF MXRA8 MMP24OS CCDC80 HLA-DRB1 HAS2 KLF6 NOP53 TWIST2 SSR4 GPX3 SERF2 PI16 HSP90AA1 SFRP2 EDNRB CAPNS1 GNAS MLEC YWHAZ PDGFRL VKORC1 CFH CTSF RAN TIMP2 FKBP8 ADM PLA2G2A NACA CKAP4 RHOB FBLN5 QPCT PPDPF

Column: 41467_2024_46540_MOESM8_ESM.xlsx-FB2-gene; 41467_2024_46540_MOESM8_ESM.xlsx-FB2-gene_1
Genes (256): SLC29A1 HLA-DPA1 CD68 GRN THY1 HLA-C MT2A NOP53 BHLHE40 SLC25A5 DNAJB11 SPON2 SLC39A14 HNRNPA3 TUBB6 SERPINE1 HLA-DRA HSPD1 APOC1 ATP1B3 HMGB1 YWHAB SERPING1 APOE OSR2 ZFP36L2 SET HERPUD1 POLD4 RAN C7 NUCLEOLIN DDX21 PODN MAP1LC3B CAVIN3 CAV1 FCGRT PRELP VSIR SERPINF1 CLU LGALS1 HSPA5 PROCR S100A4 LRRC59 LAMP1 CHL1 IGF2 CDKN1A MIF TMEM176B GPX4 ACTG1 TIMP3 KLF4 PLPP3 CPXM1 SLC25A1 SNRPD1 IL32 HSD17B11 CARHSP1 HYI GSTM5 CTHRC1 VKORC1 ANPEP MUSTN1 ELN CTSF HAS2 SDF2L1 MT1X PI16 ERRFI1 ISLR HNRNPA2B1 ATRAID IGFBP4 GAS6 EDNRB CYBA RHOBTB3 COL6A1 PTOV1 C1QTNF1 AHNAK HLA-DRB1 APOD BIN1 ADH1B LMOD1 ABHD14B SMDT1 CRABP2 PNRC1 SPARCL1 HSP90AB1 SOCS3 HSP90AA1 EPHX1 FKBP8 HSPB6 HSPA1A IGFBP6 CALML5 MGST1 SCARA5 CXCL14 PHLDA1 SH3BP5 TMEM35B HSPB2 CFD TNFRSF12A SNX9 RGS16 ANXA1 CFL1 ACVRL1 SKP1 ABHD14A ACTB SOD3 IGF1 IGFBP5 DCN SRPX HNRNPDL HNRNPU CKB CCL19 CD74 LARP6 AGTR1 F10 GSN GRINA TAGLN2 VAT1 PTMA MGP PRDX1 TWIST2 GPC3 PSME2 CDIPT KLF6 MYLIP PLAC9 SYNCRIP FHL1 PDPN MYC ZNF503 VAMP2 RBM3 SPRR1B CCT6A COL6A6 PPL FBLN2 MFAP5 ZDHHC1 S100A13 TSPAN4 PPDPF NTRK2 CILP RNASE4 CRLF1 TMEM256 SOD2 GSTM1 TXN IGFBP7 SRSF2 TUBA1B PDLIM2 PALM2AKAP2 CDKN2C TPM4 SNRPE HTRA3 GAPDH AMPH CCN5 MT1A HTRA1 CYB5R3 FXYD1 TGFBI HNRNPR ECM1 ANXA4 CERCAM LGALS3BP VCAN TPI1 RAMP2 GPX3 FBLN5 SQSTM1 HSPA1B CMTM3 CCDC80 TUBB MPST EGFR RAC1 SERBP1 GLUL CITED2 CRTAP LRP10 LDHA GPATCH4 CD34 HSPA8 BTG1 NPM1 EGR1 PFN1 SLC2A3 EIF5A ENO1 CCL2 PLTP COL6A2 TUBB2A NME1 MFGE8 MAP1LC3A CD81 STAT3 HSP90B1 NR1D1 B2M MXRA8 FBLN1 CANX JUNB ECHDC2 NENF COL1A1 CYP1B1 BGN ADIRF PPIA MAFF COL3A1 SFRP1 CYP4B1 CST3

Column: 41467_2024_46540_MOESM8_ESM.xlsx-FB3-gene; 41467_2024_46540_MOESM8_ESM.xlsx-FB3-gene_1
Genes (240): CTSH COL18A1 PTGS2 PDLIM4 WIPI1 COL6A5 MGLL CCN3 CTSZ FKBP11 SCARF2 FKBP10 SLC39A8 SERPINE2 LPL CHCHD10 HLA-DRB5 AHNAK CFH COPS8 SERPINB5 LTBP1 RABAC1 GREM2 BAX LAMTOR5 FAAP20 ACTG1 COL6A1 VAMP5 TGFBI CXCL1 PPIB FOS COL5A3 LUM CALML5 GRAMD1A SGIP1 CD59 BGN IER3 CXCL14 HSPA8 COL21A1 BST2 COL4A1 WNT5A YWHAZ SRSF9 FCMR PLPP3 SEMA3D MFGE8 ITIH5 OMD LEPR FBLN1 MIF EVA1B CUTA C1R FNDC1 TMEM176A GADD45B POMP TNFSF13B OLFM2 SLC2A3 TNC SBSN FGFR1 RCN1 ERAP2 COL5A1 DDX5 CTSF C1orf122 MASP1 CD74 OLFML2A CYP26B1 PAG1 THBS2 C1QTNF1 TMEM176B LTBP4 ACKR4 CYSLTR2 TPGS1 BTG2 CRABP1 TNFRSF12A SSPN MCOLN3 TNFRSF6B TXNIP HTRA3 FMOD ZFP36 GSTP1 TUBA1A PLEKHH2 CD81 AHR NRN1 PRRX1 TNFAIP3 ACTB GLUD1 ITGB5 VKORC1 SYNE1 ANGPTL1 PREX2 CYGB COL23A1 BRI3 SSR4 TNFRSF11B CST3 MFAP4 NCKAP5 TMSB4X PROS1 HSPA1B CLDN11 GLUL MT1E CCN4 CALML3 APP STEAP4 DIO2 MYL9 APCDD1 CLEC11A MT1X IFITM2 NPTX2 SELENOP SLC16A3 TMEM45A ADAMTS12 NENF ANPEP THY1 MYH10 JUNB RGS16 NUCLEOLIN PRELID1 SEC61B SPHK1 PTK7 BACE2 PLAAT4 PEMT CCDC80 NFATC4 IGFBP2 COL6A2 LTBP2 CLEC3B SPATS2L CCL2 DLC1 CD44 PRDX4 TWIST2 THBD FHL1 PAPPA FUS NICOL1 MYLIP PLPP1 COX14 MT1F FILIP1L MT2A COL6A3 ELN DPT OSR1 TMTC2 ANXA1 F13A1 COL12A1 LRRC32 GAPDH PDGFRL POSTN MT1G ARL6IP5 RERG IGFBP4 EFEMP2 VSTM4 STC2 CEBPB TCF4 F2R NDUFS5 F2RL2 ABCA8 AXL EML4 NME2 IGSF10 CYBA PRELP CRISPLD2 RAC1 COL6A6 STMN1 EIF5A MMP24OS DUSP4 PEBP1 CRABP2 PHKG1 CXCL2 HSPE1 MYO1D SERF2 APOE CFD CSRP2 CCDC85B CXCL3 CERCAM PTGS1 HNRNPA2B1 COL4A2 HSP90AB1 SUGCT LGALS1 TIMP2 DDIT4

Column: 41467_2024_46540_MOESM8_ESM.xlsx-FB4-gene; 41467_2024_46540_MOESM8_ESM.xlsx-FB4-gene_1
Genes (213): NOTCH3 SCARA5 PNRC1 SFRP2 ZFP36 EFEMP2 RHOBTB3 ACVRL1 IFITM2 SPRR1B TPM4 TWIST2 ABCA8 MZT2B HYI FTL COL6A1 PODN SQSTM1 ZCCHC24 ZNF703 ZNF385D PTMS NOP53 ANPEP RCN1 CALML3 LIPA COL6A6 HSPA1A LAMC1 ACTG1 CILP SPARCL1 CST3 TUBB LAMB2 HSP90AB1 PROS1 STUB1 COL6A2 CALML5 SSR4 CCL13 BEX3 REXO2 MT1F CCL19 ACTB RAC1 CISH HLA-DRB5 COL4A3 COL4A4 PTGDS ADAM33 SBSN MYLIP IGF1 DPP7 PRR16 IGFBP4 CAVIN3 HSPA8 C1R STEAP1 LGALS1 MZT2A TIMP2 ITIH5 VKORC1 F2R FGF7 COL6A3 CLEC11A ABCA10 CYBA FBLN1 PLA2G2A PLAC9 GSTM1 CTSZ GPX4 FHL1 BASP1 CCDC80 LMNA CD81 STEAP4 PTMA OLFML2A TNXB TMEM176B FOS CD74 HNRNPA2B1 APOC1 BST2 GAS6 CEBPB PLPP3 CCN5 EMP3 F13A1 ADAMTS12 COL18A1 CERCAM YWHAZ HSPB2 SLC2A3 HSPB6 ERAP2 TRIR PTOV1 SOX4 MT1E HTRA3 S100A6 COPS8 NFATC4 TNFAIP6 FYN KLF2 C1QTNF1 POSTN AHR KHDRBS3 CD24 TPGS1 CCL26 PPP1R15A MMP24OS FKBP11 CXCL14 LITAF GEM GSN BGN PDE4D MFGE8 MT2A ITGB5 STMN2 FAAP20 TXNIP RABAC1 VAMP5 PPIB CDIPT FGFR1 HSPA1B CHCHD10 TMSB4X MGST1 SERF2 HTRA1 NTRK2 DNAJB1 RDH5 DPT IGFBP3 BTG2 PRELP UBC CD59 GNB2 SOCS3 TNFRSF6B LUM SLC39A8 C1orf122 SERPINB5 CTSF CYGB BRI3 GPM6B TMEM176A APOE SOD3 CTHRC1 COL6A5 EIF5A CYB5R3 CRLF1 MMP2 CEBPD NENF HNRNPA1 JUN SRPX COL14A1 NAV1 PDGFRB IL33 PI16 CFD TGFBR2 MME NUCLEOLIN IGFBP6 CLU PLEKHH2 APOD HSP90AA1 TIMP3 FILIP1L VSTM4 NFIL3 HPGD MEDAG HLA-C MYO1D TGFBI

Column: 41467_2024_46540_MOESM8_ESM.xlsx-FB5-gene; 41467_2024_46540_MOESM8_ESM.xlsx-FB5-gene_1
Genes (160): CSRNP1 SBDS PHLDA3 PRSS23 FBLN1 IGFBP7 CCN1 REX1BD MYLIP CPQ CKB FXYD1 F10 ANPEP BTG1 SFRP1 FGFBP2 PROCR HLA-DPA1 MYC GSTM1 GGT5 ZC3H12A TRIR CERCAM ITGBL1 APOC1 EIF4A2 JUNB TMEM47 SOCS3 GFRA1 CDKN1A ANXA5 PNRC1 S100A6 DPEP1 SPRY1 PPL TIMP3 IRF1 CXCL1 SLIT3 HMGB1 IER2 CD74 CRIP1 MXRA8 LTBP2 FBLN5 IL32 ADD3 GSN MT1X RGCC CAPG RAMP2 HTRA3 COMT IGF1 PTMA NOP53 GAMT DNAJA1 FGF7 CYB5R3 LRP10 HERPUD1 PLPP3 APOD CYP1B1 TSPAN8 SQSTM1 SERPINF1 CD55 SCARA5 MME TIMP1 PDLIM2 TMEM176B RTN4 GSTM5 ABHD14A SSPN CTSF MGLL SERPING1 ZC3HAV1 PODNL1 FCGRT EGR1 NR1D1 IER3 FBLN2 MAF1 MAFF IFITM2 ENTPD1 VKORC1 MFGE8 JUN BST2 RAC1 CXCL14 SOD3 LGALS3BP CHID1 HSPA1B SOX4 ECM1 LMNA SDF4 NFKBIA TMEM176A CCNL1 GRN AEBP1 EFEMP2 CHCHD10 ANXA2 KLF2 SPON2 CRABP2 IGFBP2 CST3 ERAP2 EFEMP1 GAS6 IGFBP4 B2M DKK3 CD248 PCOLCE LARP6 PIGT RBM3 LAMP1 COL14A1 ISLR TMEM119 HLA-DRA TMEM35B CPE AXL SNX9 CFD DDAH2 SLC44A1 SRPX MFAP4 DCN LSP1 KLF4 NNMT PRELP PTGER4 FOSB FAM180A IGFBP6 GDF10

Column: 41467_2024_46540_MOESM8_ESM.xlsx-FB6-gene; 41467_2024_46540_MOESM8_ESM.xlsx-FB6-gene_1
Genes (14): TAGLN COCH CADM2 LAMP1 IGFBP4 IFITM2 F13A1 COL14A1 COL6A1 POSTN FBLN1 GSTM1 LGALS1 TWIST2

Column: 41467_2024_46540_MOESM8_ESM.xlsx-FBpro-gene; 41467_2024_46540_MOESM8_ESM.xlsx-FBpro-gene_1
Genes (6): COL6A6 TWIST2 COL6A5 APCDD1 COL18A1 TMEM176B

Column: 41467_2024_46540_MOESM8_ESM.xlsx-SG-gene; 41467_2024_46540_MOESM8_ESM.xlsx-SG-gene_1
Genes (22): ETFB ELF3 CD99 S100A7 SFRP1 MIF CHCHD10 PRR4 SAT1 ATP1B1 MUCL1 YWHAH SAA1 CD59 CRIP1 MIA KRT8 CRISP3 TESC CEBPD VIM KRT18

Column: 41467_2024_46540_MOESM8_ESM.xlsx-KC1-gene; 41467_2024_46540_MOESM8_ESM.xlsx-KC1-gene_1
Genes (239): PLTP LTF CKB KLF4 S100A8 CRYAB HSPA1A CHCHD10 CALML3 BTG1 ITPKC CLIC3 CTSL ZFP36L2 SELENOP IFFO2 PLAT PLP2 LGALS7 CLEC2B TAF15 CYP4B1 RAC1 S100A11 PPIA CSTB LAMA4 CLTB MSMO1 EXOC3 SACK1D GJA1 TMEM54 SNX3 KRT5 MT1G PALMD CANX CEBPD LGALS3 BCLAF1 RAP2B HSP90B1 APOBEC3A PIM3 EBPL LY6D MYC NBL1 KLF3 SLURP1 NR4A1 SERPINB13 KDM5B B2M IER3 PSAT1 DUSP1 EEF2 VIM PDIA3 HSPA1B AQP3 PSME1 TYMP ATP5F1D EIF4G1 HLA-E COL1A1 KRT2 CITED2 RBP1 DYNLL1 PSAP ST14 IVL IGFBP3 HLA-C BLMH FOSB EEF1B2 ELOVL4 HES1 PSMB9 SERPINB5 KLK11 KLK8 H4C3 MMP28 KRT1 CA2 IFITM1 HSPA5 SBSN DDX5 GOLGB1 SFN HSP90AB1 PNRC1 HNRNPA2B1 JUNB HSBP1L1 HSPA8 RHOD KRT10 GNB2 CLCA2 IFI6 S100A7A PRDX5 GSTP1 FGFBP1 CD74 CASP14 VKORC1 GDI2 GOLGA4 PMP22 CLCA4 ALDH3A1 H1-4 IFITM3 HNRNPDL LAMTOR4 YWHAH ANGPTL4 BEX3 ANO1 TNFSF10 DSP IFITM2 RBX1 EPHA2 PFN1 KRT6A SDCBP2 S100A7 EZR JUND VAMP8 ATP2B1 PTGS1 ZNG1A PTMS RHOC ID1 SERPINB4 ATP5PD CCDC47 OVOL1 EIF4B MIDN GLTP KRT14 CALM1 KRT6C SLPI POU3F1 GUK1 NRARP EGR1 YBX3 ID2 CEBPB PHLDA2 DRAP1 ITGA6 IL32 COL17A1 LURAP1L NAPRT TUBA4A AHNAK2 CDC42EP1 BAG1 HSPB1 TENT5B H3-3A EIF4A3 CLDN4 SERPINB2 SORD PLAUR ANXA4 SAT1 BHLHE40 SPRR1B MAF SOCS3 MACROH2A1 RHOB KTN1 H3-3B FXYD3 IFI27 ENDOU S100A10 APOE DUOX1 MGST1 NELL2 MYL6 TXN COX8A ATP5MC3 CTSC AHNAK GNAS LITAF SERF2 CST3 FABP5 MT1E SFRP1 PRSS53 SQSTM1 TAPBP COXFA4L3 KRT16 CD9 FGFR3 TRIR MRPS6 MUCL1 HLA-DRA DSC1 SPINK5 NR1D1 NUCLEOLIN MPZL2 KLK10 UBR4 C12orf75 PDZK1IP1 CAPG GFUS AREG CD59 ALDH2

Column: 41467_2024_46540_MOESM8_ESM.xlsx-KC2-gene; 41467_2024_46540_MOESM8_ESM.xlsx-KC2-gene_1
Genes (361): CXCL12 ATP5F1E EDF1 SRSF9 COMMD6 IGFBP7 NDUFB2 VKORC1 CLTB H1-4 FGFBP1 FBLN1 PPP1R14B PPP1R16A ATP5MF PHLDA2 PGM2 BLMH COL17A1 ATP5MK RPN1 NOLC1 SRGN ANXA1 UBR4 CCNB1 SS18L2 LAMP1 UCHL3 NDUFB7 SELENOW LSP1 HSPB1 MIF EEF1D TGOLN2 LGALS1 ATP5PO H2AZ1 PTMA HLA-DPA1 PLAC9 SEC61B CHCHD10 SERPINB2 SFRP2 HLA-B SERP1 MPZL2 PDIA3 TSTD1 WDR83OS PTPRC COX7A2 SPARC DSC3 DMKN TIMM13 LYZ DDX5 NUCLEOLIN GABARAP SERPINB5 DPT ZG16B KRT1 DDT TENT5B SNRPD2 GRN LGALS7 TIMP1 COX4I1 NME2 COX6B1 TBCA NDUFB10 CFH H3-3B PPT1 HEBP2 PLTP HLA-DQB1 BRK1 ATP5MC3 CCDC80 FAU MICOS10 NENF MZT2B MIB2 LSM7 SUB1 EIF4G1 KRT6A OST4 CEBPB COXFA4 KTN1 APOD PCOLCE COX5A DUOX1 SEC61G FXYD3 NDUFA1 CCL18 OVOL1 CIAO2B IL32 MAF HSPA5 EFEMP1 GJA1 NFIB SEM1 UQCRH MYH9 GADD45B AEBP1 ANAPC11 TOMM6 KLK8 CRYAB CST3 ARHGDIB ITGA6 DSC1 SBSN CCDC47 KRT2 SAT1 LTF STAT3 FAM174C FGFR3 MRPL34 NDUFA11 CLU LSM3 NUCB1 EWSR1 IGFBP5 HNRNPK HSPA8 PDCD5 SERPINF1 RNF7 CKB POSTN BAG1 PTGDS COL6A2 HLA-DQA1 BCL11B TMBIM6 CA2 ALDH3A1 MRPL36 DYNLL1 RNASEK GLTP DST CALM1 RNASE1 PTMS CEBPD SFRP1 MZT2A SMDT1 PTGS1 ATP5MC2 HLA-A NDUFB4 UBC EIF5A CTNNBIP1 VAMP8 CANX TOMM5 NDUFA12 LCP1 LYPD3 CAV1 FXYD5 TXN CFD ATP5PF PSAP LSM6 CTSD GNG5 SERINC2 P4HB HSPA1B MRPS24 APOE HSP90B1 COX8A PGK1 COX5B CLCA2 ACTB MMP28 GJB2 IGFBP3 GSTP1 HIGD2A NAPRT MGP LGALS3 S100A9 ATP6V1G1 BTF3 HLA-DPB1 HNRNPDL GUK1 COL3A1 TM9SF2 KLK10 RAC1 CD69 SERPING1 SUMO2 IFI6 KRT17 TSPO TINCR SELENOP HRAS ATP5MC1 TXNL4A ZNF706 ADAMTS1 S100A10 MRPS6 C12orf75 SLC25A5 TIMM8B LGALS7B PABPC1 EIF3K HSPA1A GNAS TRIR NDUFS5 MRPL14 ODC1 H3-3A MRPL41 NOP10 CTSL EEF2 ACTN4 UQCR11 HSPE1 AHNAK JPT1 GDI2 IFITM2 S100A7 PRDX2 LAMTOR4 HLA-DRA FBXW7 MYL12B CASP14 SLC2A3 PGLS POMP RWDD1 VCP HSBP1L1 HINT1 HLA-DRB1 KRT6B PSMA7 H2AC13 RAP2B MRPL51 S100A11 UQCR10 S100A8 MYL6 IVL NDUFC2 ARLN IMPA2 H2AZ2 MIEN1 CCL19 PDZK1IP1 COX7B OS9 TYROBP DCN ITPKC ELOB SERF2 CAMTA1 DSTN CDC37 COL1A2 CD52 HNRNPU POLR2I SERPINB4 CALML3 IDE EBPL CRABP2 HES1 DNAJB1 COL6A3 RBX1 TOMM7 MX1 SERPINB13 MAP4 IGFBP4 BZW1 HSP90AB1 UBA52 KLF4 PPIA SOCS3 NDUFAB1 APP ATP5PD TRMT112 DSP CALR PRSS53 FOSB COL6A1 YWHAG CTSK S100A7A KLK11 UQCRQ CISD3 CSTB TXNDC17 CISD1 SNRPG NDUFS7 ARPC2 JUND TAGLN2 NDUFA6 VIM MMP2 CCL27 NEDD8 KRT10 ATP5F1D CD74 S100A2 C1S COL1A1 DBI

Column: 41467_2024_46540_MOESM8_ESM.xlsx-KC3-gene; 41467_2024_46540_MOESM8_ESM.xlsx-KC3-gene_1
Genes (237): LGALS3 CD74 HSP90B1 TAPBP ATP2B4 HLA-A ARHGAP29 GUK1 KRT17 HLA-E EFEMP1 TLE5 SERPINB1 FXYD3 TSPO HSPA8 DUSP1 CISD1 SOCS3 PNRC1 YBX3 HLA-DRB1 RBX1 PDZK1IP1 NUCLEOLIN HSPA1A IFITM3 PIM3 RND3 CCDC47 SERPINF1 EEF1B2 KLF4 IFITM2 CSTA PRP4K HSPA1B CCL2 MMP28 SERPINB2 AQP3 S100A9 VAMP8 HLA-DRB5 TGIF1 GSTM3 TYMP ANXA2 EDN2 PDIA3 BTG1 HNRNPA3 HNRNPDL CCDC80 ARPC1B CCNL1 HSPA5 PHLDA1 CITED2 MAP4 TNFSF10 PLAU CA2 IMPDH2 ASPN KRT6A EZR GFUS RHOC S100A11 ADAMTS1 LITAF GAS6 DSP TUBB LURAP1L HSP90AB1 TXNIP H3-3A AREG CEBPD OVOL1 CSRNP1 HSPH1 LAMA4 PABPC1 BCL3 PSMB9 SQSTM1 RNF213 SF3B1 S100A10 CALML5 POSTN HSBP1L1 PSMB8 CIRBP LDHB MIDN CALM2 PSME2 CKB C12orf75 DBI GNB2 PERP IFITM1 SPTSSA KREMEN2 IL1R2 S100A8 C1QTNF1 HNRNPA1 TNFAIP3 IFI30 TGM3 GOLGB1 GEM VKORC1 H1-4 MOXD1 HES1 CCN1 LGALS3BP MYC IGFBP3 CAV1 DDX21 GNAS NFKBIA TXN SERPINB5 NBL1 LY6D CST3 IFI27 SERTAD1 ERF CLCA2 RNF144B PALMD RBM25 ITPKC KLK11 WFDC5 CTSC ZNG1A MYL6 CCT6A SERPINB4 MGST1 MT1X SPINT2 TAP1 SFRP1 JUND PSME1 NFIB KLHL21 ST14 PTMS FGFBP1 FOSB SERPINB13 BCLAF1 HSPD1 CLTB EEF2 HSPB1 ATP2B1 MARCKSL1 CALML3 TRIR NAPRT SFN HLA-C EIF4A3 FGFR3 EPHA2 LGALS7 BGN CANX B2M ITGA6 PHLDA2 RBP1 KTN1 CHCHD10 SELENOP FAT1 ZFAND5 KLF6 LMNA GDI2 KLK5 NRARP RAC1 ICAM1 GJA1 ARGLU1 NTRK2 AHNAK CCL27 LAMTOR4 IFFO2 SMC1A NR4A1 KLK10 CDKN1A ANGPTL4 S100A7 PSAT1 PLTP CACNB4 AKR1B10 JUNB HIF1A SERF2 BIRC3 SERINC2 SACK1D SERPINB7 IRF1 ALDH3A1 S100A14 EIF5A SAT1 TENT5B POLE3 KLF3 ETHE1 MAFF PLAUR VIM SBSN SERPINB3 HLA-DRA

Column: 41467_2024_46540_MOESM8_ESM.xlsx-KC4-gene; 41467_2024_46540_MOESM8_ESM.xlsx-KC4-gene_1
Genes (227): ACAA1 SDC2 SERPINB5 FAR2 MGP MT2A ALOX15B CCL19 TENM2 HSP90AA1 KTN1 CREB5 PRDX2 S100A14 TPPP3 MRC2 VIM GSTM1 SFRP1 COL3A1 CDC42EP3 PRDX5 NAMPT IVL SLC7A5 ARMC10 NDUFS5 SERINC2 KLHDC8B SERPINB13 LGALS1 CA2 APOC1 SERPINA3 IFITM1 SORL1 DBNDD2 EDN2 MDK MT1E TKT APOE TUBB4B MSN LTBP2 IL32 MCAM SPTSSA FAM3C ATP5IF1 TMEM91 ZNG1A KLF5 KRT8 IGFBP7 SLC1A6 COL16A1 ACSL3 COMT TM7SF2 CLCA4 SPECC1 HLA-B NTRK2 POLR2L MOXD1 S100A7A NUCLEOLIN ALDH3A1 TXNDC17 SLC39A6 NR4A2 ETFA ARL6IP1 EIF1AY SPINK5 HSPA8 IDH1 RTN4 TUBA4A AHNAK2 MARCKSL1 CSPG4 TLCD4 CPA4 DMKN AHNAK ACADVL FADS2 CFB TXNIP SACK1D S100A7 HNRNPDL BGN ELOVL5 SH3BGRL3 ACSBG1 COL1A1 SEPTIN11 FGFBP1 C1R DHCR7 DSC3 ADTRP SLC39A10 TIMP3 ZBTB16 TMBIM6 ACO1 LTF ZC3H12A PPP1R15A HLA-A CTNNBIP1 CBLN2 NTAN1 ACAA2 SLC7A8 TUBA1C ANAPC16 RAI14 ANXA1 ISYNA1 KLC3 SLC1A4 ATP5MK MTSS1 CERS4 DEGS2 HSP90AB1 LOXL1 SLC31A2 MEST PMVK FDPS HSPA1B NXPH4 LY6E LGR5 ELF3 TECR ACTG1 KLK10 CAT S100P C1QTNF12 ALAD YWHAZ KRT79 CD151 ALDH1A1 ECH1 MMP7 HILPDA SPRR1B FASN SERPINB1 TMEM97 ECHDC3 GGH KLK8 S100A9 INSIG1 CHI3L2 SOX15 MT1X MFAP2 CIDEA CRYAB ABI3BP BTG1 MGST1 PXMP2 FLRT3 ATP5F1E RBP1 S100A8 ISOC1 HOPX PGLS SBSN PPARG ACAT2 LGALS7B SNX3 KRT7 HSD11B1 SLC25A1 TNC LGALS3 MYLK NOLC1 TM4SF1 CRABP2 CLSTN3 PSAT1 TUBB2A SPINT2 CRIP1 C19orf33 MLEC ACSL1 CCDC80 SDC1 DGAT2 DDX5 MYL9 KRT1 SCARB1 THRSP ITM2A PTGS1 GAPDH C1S PRXL2A B2M COL1A2 COMP MSMO1 HSPA1A DEFB1 FABP5 ITPKC KRT10 RAMP1 ALDH9A1

Column: 41467_2024_46540_MOESM8_ESM.xlsx-KCpro-gene; 41467_2024_46540_MOESM8_ESM.xlsx-KCpro-gene_1
Genes (216): CSTB PRSS53 RAC1 DDX3X S100A10 HSPA8 KRTDAP CAV1 CEBPD CST3 LAMTOR4 DSC1 RELL1 PNN GPR15LG C12orf75 NUCLEOLIN SF3B1 SACK1D H2AC12 CCDC47 EBPL PSMB9 HSPA1B CKS1B PDZK1IP1 PSME1 H2AC11 H1-1 EIF3A S100A8 PLAU FGFBP1 RHOC PALMD ZYX TENT5B IFI27 CDH3 S100A7 DUSP1 DUOX1 HSP90AB1 KRT6A IER3 RBP1 KRT10 H4C6 CASP14 PSAT1 MKNK2 FUS NENF CLTB IVL ACTN1 PSME2 ARL6IP1 MIDN MZT2A GPX2 BTG1 IGFBP5 GSTM1 IFFO2 CKB KLK11 ANGPTL4 PDIA3 SERPINB4 IFITM3 GDI2 NQO1 EEF2 AKR1B10 PSAP SBSN HLA-DRB5 HSPA5 RRM1 ETHE1 APOE JUND SERF2 AKR1C2 PTGS1 IRF1 EIF4B H2AC13 HSP90B1 KLK10 H2AC17 NOLC1 BCLAF1 MT1X FABP5 TAF15 DNAJB1 CACNB4 GJA1 UBE2C KLK8 DSP H3C2 DUOXA1 DSC3 SOCS3 HSPA1A CLCA2 PLTP AREG NR1D1 DDX5 PPIA CBR3 S100A7A H1-4 HSPB1 IGFBP3 CALML3 GNB2 MMP28 CEBPB TNFSF10 IFITM2 MT1G S100A14 UBE2S CHCHD10 KRT17 KRT1 NAPRT TMEM54 LGALS7 SFRP1 KTN1 CCL2 SERPINB5 SQSTM1 CA2 KRT16 MT1E GOLGA4 WDR43 FTH1 EPHA2 TSPO AQP3 CTSC CD59 TSR1 SERPINB3 EZR ITPKC ALDH3A1 EIF5A PTMS NDUFS5 DDT B2M KRT6C MAF CANX TRIR LGALS3 MAP4 GUK1 S100A9 PSMB10 TNFAIP3 FOSB ITGB4 NFKBIA AKR1C1 YBX3 GOLGB1 BGN HLA-C H2AC14 SPARC LURAP1L CALM2 CCT6A VKORC1 POSTN TXNIP PNRC1 ITGA6 CCDC80 H2AZ2 SERPINB13 AHNAK SFN CSTA CALML5 TXN CKS2 HMGN2 MGST1 GNAS LAMA4 HSBP1L1 DDIT4 SMC1A SERPINB2 TXNDC17 H3-3A EIF4G1 GFUS KLF4 FGFR3 MYL6 NFIB ATP2B1 ARPC1B SAT1

Column: 41467_2024_46540_MOESM9_ESM.xlsx-Trunk_AD-gene
Genes (196): SMS SLC75A1 KRT7 TRAT1 FOXP3 MYDGF NTRK2 S100A6 LAT XBP1 TNFSF14 ZEB2 PTHLH LGALS1 CLU H2AZ1 SDF4 NBAS TNFSF11 JUN ILK RAN SUCLG1 MTHFD2 PRDX1 CXCR6 FASLG LMO4 IL9R SCPEP1 GPX4 CSF2 CDC123 SMCO4 ID2 CD82 CD8B CD226 SEC11A HLA-DQA1 SQSTM1 AHI1 TWF2 CD63 NR3C1 BBLN CD40LG LYPLA1 MIIP GIMAP7 RNH1 SFXN1 SDC4 SELL ITGAE CLSTN3 GPR171 ANKRD28 IL26 TSPAN2 CAPG AHR EGLN3 GPI ADGRG1 NSMCE1 LTB ITGB7 LAPTM5 GLOD4 TPI1 FKBP1A CDCA7 SYTL2 PDLIM4 CD4 HIF1A TMEM120A DMD PDE7B NUDT5 TBXAS1 PTPRN2 AOAH PRF1 GLUL ANXA1 NFU1 NINJ1 HDLBP DHRS7 IL13 CD7 TMEM273 CORO1B RBMS1 PGAM1 CD8A ANXA2 DRC9 CLEC2B TGFBR3 CTSH CTLA4 TNFRSF18 CCL5 PRDX6 LY9 MSN TMEM107 RALY LGALS3 TIMP1 VIM SRGN ANXA5 CTSW GEM CRTAM C1orf162 GIMAP4 SLC4A2 TNFSF10 PDCD4 BLM CD9 BIRC3 PTPN13 SAMSN1 ITPR1 OSTC CTSD CHN1 TBCD PGK1 IL4R CD27 TNF CD151 ARL3 SEC61B RGS9 ELOVL1 GGA1 GZMB LMNA HLA-DRB5 CDKN1A FKBP5 LPAR6 NME2 EVI2A PLAAT3 RGS1 HMGB3 SLC1A4 TGIF1 FURIN SCML4 CCL1 TPT1 PIM2 IL22 MT2A ALOX5AP FXYD5 GUK1 SOS1 CBLB DUSP4 ATXN1 P4HB SLC4A7 CAPN1 HLA-B RGS16 HLA-DRB1 JAML MTSS1 SEPTIN11 PRDX2 EOLA2 CD84 KLRK1 CCR8 NCF4 GAPDH SLA BANF1 BHLHE40 ENTPD1 ZBED2 IGFLR1 RBPJ GBP5 CD96

Column: 41467_2024_46540_MOESM9_ESM.xlsx-Headneck_AD-gene
Genes (148): SLC4A7 NFKBIZ GZMB PDE4D CD7 SLC75A1 TGFBR3 HLA-DRB1 RGS1 HLA-DQA1 CTSD STMN1 CDC123 CLU CD8A XBP1 HLA-E CD69 PRDX1 NFKBIA GPI PTMS NR4A1 PGK1 GPR171 GBP5 HLA-DRB5 TXN BHLHE40 RAB27A NR3C1 IGFLR1 IL26 COTL1 PIM1 SNX9 NIBAN1 PDIA6 IL13 CTSW JAML RGS9 PRF1 MIIP CAPG PGAM1 AREG GBP2 FOXP3 SAMSN1 CD247 CD96 RSU1 IL7R PDLIM4 ZEB2 ID2 AHI1 IL9R ZFP36 RBMS1 RBPJ GIMAP7 TOB1 SEPTIN11 ADAM19 AHR NBAS FKBP11 NME2 GAPDH ITGAE JUN SOS1 CTLA4 ETFB TNFSF10 CD8B DHRS7 CD226 LIMD2 BIRC3 KLRK1 MTSS1 FURIN RGS2 S100A6 GNA15 SELL ETS2 RNH1 SCPEP1 C1orf162 ITGB7 CCL5 LMO4 CXCR6 TNFAIP3 SPN ZNF683 CD27 LGALS3 TRAT1 GGA1 CD4 SEC61B TNFRSF1B VIM CD5 CSF2 BST2 SYTL2 PBXIP1 CMTM7 HOPX KDSR CDCA7 LCP1 DUSP4 CD63 ZFP36L2 ITM2B RUNX2 FTH1 IL22 PHLDA1 MTHFD2 CD9 FKBP5 CCR6 GLUL TESC ANKRD28 RIPOR2 KLRC4 TNFSF14 MT2A LGALS1 IFITM2 PTGER4 ANXA5 TPI1 LTB MAP3K8 SCCPDH GIMAP4 ZFAND5 ALOX5AP

Column: 41467_2024_46540_MOESM9_ESM.xlsx-DAHND-gene
Genes (226): CD9 CLU CD63 LGALS3 TIGIT H1-4 GBP2 IFITM2 SAT1 SAMSN1 NIBAN1 AHNAK RGS9 CAPZB LTB PGK1 TSPYL2 NME2 CDK6 LASP1 CANX BIRC3 NFKBIA ANP32E TOB1 ANXA1 ADAM19 LMO4 SEC61B HIF1A TTC39C MT2A KDSR AHI1 SCML4 MYL12A PFKFB3 CCL5 TNFAIP3 CAPG GPR171 PDIA4 JUN CORO1B CXCR6 CSF2 P4HB MSN LCP1 EHD4 ANKRD28 TLN1 PDE4D ITGB7 CMTM7 TMPO MYH9 CST7 FOXP3 UGP2 MFHAS1 CD99 IL9R C12orf57 DCAF7 SLC1A4 PLAAT3 NONO CD96 CD27 TESC HNRNPLL IQGAP1 STMN1 ANXA6 OSTF1 ZFP36 GLG1 IL4R ITGAE EGLN3 ETFB EPB41 PLEC RCBTB2 PIM1 C1orf162 CDK2AP2 FKBP5 ACTN4 VIM CTSW ESYT1 XBP1 FLNA CD200R1 PRDX1 PACSIN2 AHR KLRK1 CTLA4 HLA-DRB1 LSP1 CD84 DDIT4 CD247 STAM CD226 GPR183 RAP1B ALOX5AP HSPA5 LPAR6 SELL SPTAN1 NSMCE1 GLUL RGS2 PTPN13 LIMD2 PPP1R15A CDCA7 TUBA1B SMCO4 ITK SEPTIN2 KRT7 AREG SEPTIN10 CD5 CD40LG MAP4 CAP1 TNFRSF4 SLC75A1 GGA1 GATA3 ATL3 TNFRSF1B PTGER4 DUSP4 ILK PDCD4 GIMAP4 TNIK GZMM ZNF365 KLRB1 TNFSF10 GLIPR1 ID2 HK1 CIRBP TXNIP CAMK4 CDC123 LGALS1 CD8B GNA15 SFXN1 JAML GIMAP7 ANXA5 PIM2 HSPA1A TPI1 ZFP36L2 BTG1 GBP5 TRAT1 IL13 FKBP11 RBMS1 SLC4A7 DIAPH1 IL26 SLC2A3 RIPOR2 FURIN EIF4G1 SEPTIN11 LY9 PBXIP1 CD8A EMB RGS1 TSEN54 TNF TSPAN2 S100A6 HSPA1B MAP3K8 IL22 SOS1 NR4A1 PLIN2 NR3C1 TPM4 NBAS HMGB2 GPI NFKBIZ ZEB2 ETS2 BHLHE40 PHLDA1 CD69 MTHFD2 TGFBR3 CD7 RBPJ TTN CLSTN3 BRD2 MMP25 RUNX2 PRRC2A HLA-E CYSLTR1 SPN PRDX6 TIPARP MTSS1 FTH1 PGM2L1 CARD16

Column: 41467_2024_46540_MOESM9_ESM.xlsx-Venn_up_oligo_vs_polyclonal-elements
Genes (285): RSU1 FURIN TNFRSF18 LCP1 SPN ZFP36 TUBA1B ESYT1 PRRC2A BBLN CTSD TLN1 PHLDA1 BST2 CD63 OSTC MYL12A NFKBIA VIM NME2 MAP3K8 EMB CDK6 TNFSF10 TRAT1 GEM HLA-DQA1 ARL3 LASP1 KDSR BIRC3 ILK SLC4A7 GPR171 SNX9 ITPR1 TMPO JAML TBXAS1 STMN1 IL22 PPP1R15A CCL1 ACTN4 PTHLH AHNAK LPAR6 ZEB2 S100A6 C1orf162 ANXA1 SRGN DIAPH1 MIIP SFXN1 TNFSF11 GLIPR1 DCAF7 PDE7B EVI2A PRDX6 HDLBP CXCR6 HSPA1A CD40LG LMNA CD151 TGFBR3 ENTPD1 P4HB SMS ITK PLAAT3 ATL3 HSPA1B CAPG CD8B SLC1A4 IL7R GGA1 IL13 ALOX5AP GUK1 TNFAIP3 AHI1 PTGER4 AHR SYTL2 PGK1 PDLIM4 CD226 PGAM1 ATXN1 CD9 GZMB MYDGF HSPA5 NUDT5 CYSLTR1 PTPN13 RGS1 FASLG SQSTM1 SUCLG1 CD200R1 CD96 MTSS1 SCCPDH KLRK1 PRF1 CD84 TMEM107 GPI SLC4A2 FXYD5 GATA3 ANXA6 MYH9 TNF TSPAN2 DUSP4 PFKFB3 XBP1 PDCD4 EHD4 IQGAP1 GAPDH CD7 H1-4 DHRS7 ZNF683 CHN1 TWF2 SCPEP1 FLNA ITGAE HK1 RNH1 SAMSN1 CD82 IFITM2 RBPJ RAB27A SDC4 GLG1 RGS16 ZNF365 LAPTM5 TIMP1 EGLN3 NFU1 KLRC4 MAP4 TNFSF14 GLOD4 NONO RAP1B MT2A SEC61B CDK2AP2 IGFLR1 TPM4 LSP1 MFHAS1 LYPLA1 HIF1A ANXA5 FKBP1A TGIF1 H2AZ1 TPI1 CTSH ZBED2 LMO4 SLC2A3 CDCA7 SDF4 COTL1 CANX CAPZB MMP25 IL9R TXN ID2 PTMS CLSTN3 RALY CAPN1 CAMK4 RUNX2 OSTF1 SOS1 SEPTIN11 FKBP11 ANKRD28 CDC123 NR3C1 NCF4 HLA-B RGS9 ADGRG1 HLA-DRB1 CAP1 SEPTIN10 NIBAN1 TESC NBAS LGALS1 BRD2 PDIA6 SEPTIN2 KRT7 CD8A LGALS3 NINJ1 AREG GLUL HMGB3 PRDX1 MTHFD2 ETS2 ADAM19 PDIA4 TSEN54 TBCD CRTAM CD69 SMCO4 PIM1 SCML4 JUN FKBP5 ITGB7 AOAH DMD CCR8 CTSW LY9 ZFP36L2 NTRK2 PLIN2 ELOVL1 BANF1 ANXA2 ANP32E GPX4 BLM MSN SLA SPTAN1 CD99 PLEC DDIT4 NR4A1 CBLB TMEM273 HMGB2 EIF4G1 RCBTB2 TOB1 NSMCE1 NFKBIZ BHLHE40 ETFB RBMS1 IL26 TMEM120A HOPX PDE4D IL4R TIPARP CSF2 EOLA2 ZFAND5 DRC9 CLU PACSIN2 HLA-DRB5 RGS2 RAN GNA15 SEC11A SLC75A1 CDKN1A PTPRN2

Column: 41467_2024_46540_MOESM9_ESM.xlsx-Venn_down_oligo_vs_polyclonal-elements
Genes (50): CD247 HNRNPLL FTH1 CD7 STAM CD27 ITM2B GIMAP7 CLEC2B LIMD2 GPR183 GIMAP4 TNIK GBP5 CCL5 EPB41 PRDX2 GZMM CD5 CTLA4 LAT BTG1 RIPOR2 KLRB1 HLA-E LTB CST7 CARD16 TTN CCR6 TSPYL2 CMTM7 SELL TNFRSF1B TPT1 TIGIT TNFRSF4 PIM2 PGM2L1 FOXP3 TXNIP CIRBP GBP2 CORO1B TTC39C PBXIP1 CD4 SAT1 UGP2 C12orf57
